Gene lists read by software from the paper's tables and supplementary files (Rummagene). Names were converted to human gene symbols, whatever the organism studied; row order is not kept.

Genes (11): CPEB3, EIF4E3, GAPDH, NXT2, RBM34, RPS27L, RPS29, TDRD6, TERT, TLR8, ZC3HAV1
Column: Table1.DOCX-0-Gene
Caption: Click here for additional data file

Paper: PMC8671810
